Gene lists read by software from the paper's tables and supplementary files (Rummagene). Names were converted to human gene symbols, whatever the organism studied; row order is not kept.

Genes (7): STAT6 HLA-DQA2 FCER1A HLA-G ACKR1 IL13 HLA-A
Column: v1.xml-Table_2-Nearest_Gene

Paper: PMC3293994
